Paper: PMC10082492
Source: Rummagene, which extracts columns of genes from supplementary tables. Genes are given as human symbols even where the study used another organism, and not in the table's order.

Column: 12014_2023_9408_MOESM4_ESM.xlsx-Overview-Unnamed_1
Caption: Additional file 4. Additional Table, supplementary Table 4, the qualitative differences between SCCC and normal tissues
Genes (358): ABCA3, ACAP1, ACBD7, ACTMAP, ACTR5, ADAM9, ADRA2A, AGPAT5, AOC1, AP3B2, AP3S2, APAF1, APH1B, APP, ARG2, ARHGAP9, ARIH2, ARMH3, ASCL1, ASF1B, ATAD2B, ATF2, ATP13A2, ATRX, AURKB, B4GALT3, BAIAP2L1, BECN1, BOLA3, BORCS7, BSDC1, BTBD17, C2CD2L, CARMIL2, CASP2, CASP3, CBLL1, CCDC137, CCL19, CCM2, CCN3, CD300A, CD84, CDC50B, CDCA5, CDH17, CDK8, CDKAL1, CDKN2D, CEACAM5, CEMIP2, CENPP, CEP78, CEP97, CFAP298, CGN, CHAC2, CHAF1A, CHAF1B, CHD1, CHD8, CHGA, CHTF8, CIAPIN1, CKS1B, CLDN7, CLSTN3, CNOT6L, COBLL1, COL5A3, COXFA4L2, COXFA4L3, CPLX2, CRABP1, CRYBG3, CTTNBP2NL, CXADR, CXXC4, DACH1, DAPL1, DDX49, DDX55, DENND11, DFFB, DGKE, DGKZ, DHFR, DLL3, DNAJA4, DNAJC21, DNMT3A, DOK3, DPH5, DPP9, DSN1, DXO, DYNC2I2, EBAG9, EDEM3, EEF1AKMT4, ELAVL2, ELP5, ERI1, EZH2, FAIM, FAM167A, FAM241A, FASTKD4, FBXW11, FLVCR1, FOXRED1, GALNT16, GDF15, GDPD1, GGCX, GINS2, GINS4, GIPC3, GNB3, GOLGA1, GPCPD1, GPRC5C, GPRIN1, GPX2, GRAMD1A, GRB7, GRK6, GSE1, H1-6, HEATR5B, HELZ2, HID1, HIRIP3, HLTF, HPSE, ICAM3, IGF1R, IGFBPL1, IGHMBP2, IMPDH1, INA, INIP, INSM1, IQGAP3, IRAK1, KDM2B, KIF11, KIF22, KIF2C, KIF4A, KIFC1, KLF13, KLHDC4, KPTN, KRIT1, LCMT2, LIG4, LILRA1, LILRB2, LIMK2, LOXL2, LTV1, LY75, LYRM7, MAB21L4, MB, MED25, MEGF8, METTL17, MEX3A, MICAL2, MIS12, MISP3, MLXIPL, MOSPD2, MPV17L2, MRTFA, MSI1, MTCL1, MTFMT, NAV2, NCAPD3, NCAPG2, NCAPH2, NCF2, NDC1, NDUFA7, NDUFAF1, NFATC2, NOA1, NOLC1, NPM2, NPTX1, NPTX2, NPTXR, NSMCE1, NUF2, NUFIP2, NUSAP1, ORC2, ORC5, PAN2, PARD6A, PATZ1, PBK, PCGF2, PCLAF, PCMTD2, PDGFA, PEG10, PEX13, PHACTR4, PIGX, PIK3CD, PIMREG, PKMYT1, PLEKHG4, PMF1, POLA2, POP5, PPFIA1, PREX1, PRIM2, PSRC1, PTCD1, PTPRN2, PTS, PWWP2A, RAB39A, RAB39B, RABEP2, RABGEF1, RAC3, RAD51B, RADX, RALGAPA2, RAP1GAP2, RASAL3, RBM28, RBM6, REC8, REEP4, RGS3, RIOK2, RNASEH2B, RNF138, RNF25, ROGDI, RPP14, RPP40, RUNX1, RUNX3, SACK1F, SASH3, SATB1, SBNO1, SCAF11, SCARB1, SDC1, SEC62, SERINC3, SFXN4, SFXN5, SI, SIGLEC7, SIPA1L3, SIRAL1, SIVA1, SKA3, SLBP, SLC25A14, SLC25A40, SLC27A2, SLC35A2, SLC35B3, SLC35H1, SLU7, SMC2, SMC4, SMC6, SMOC1, SPC25, SPINDOC, SPOCK1, SPON2, SRCIN1, STARD4, STIM2, STK32C, STON2, SUMF1, SURF2, SUZ12, SYK, SYT7, TACC3, TAF5, TDP1, TDRD3, TDRKH, TEFM, TEX264, TFDP1, TFEB, THADA, TIPIN, TK1, TLCD4, TMCO4, TOM1L1, TOX3, TOX4, TPST2, TPX2, TRIM29, TRMT1L, TSPAN1, TTC13, TTC19, TTC4, TTF2, TTI1, TTL, TTPAL, TUT1, TXLNA, TXLNG, TXNDC15, TXNDC16, TYMS, UBE2C, UBE2S, UHRF1, ULBP2, UNC13B, UPP1, USF1, UTP25, VIL1, VRK3, WDR48, WDR6, WDR73, WDR76, WRAP53, YAF2, YEATS4, YIPF3, YME1L1, ZBED1, ZC3H13, ZC3H7B, ZDHHC13, ZFPL1, ZGPAT, ZNF219, ZNF768, ZWILCH

Column: 12014_2023_9408_MOESM2_ESM.xlsx-DEP-Unnamed_1
Caption: proteins between SCCC and normal cervix were defined with the cut-off of FC ≥ **2**  Additional file 2. Additional Table, supplementary Table 2, the differentially expressed proteins (DEPs) associated with SCCC
Genes (1303): A1BG, ABCA3, ABHD11, ABHD14B, ABI3, ACADM, ACAN, ACBD5, ACOT7, ACOT8, ACP2, ACP5, ACTR1B, ACTR5, ACYP1, ADA2, ADAM15, ADAMTSL5, ADGRG1, ADH1B, ADH5, ADNP, AFDN, AGPAT5, AGT, AHSG, AKAP12, AKR7A3, AKT1S1, ALDH2, ALDH6A1, ALG13, ALYREF, AMBP, ANAPC2, ANG, ANK3, ANKMY2, ANO10, ANTXR2, ANXA5, ANXA6, AOC3, AP3B2, AP3S2, APCS, APH1B, APOA4, APOB, APOBEC3C, APOBEC3F, APOC1, APOH, APP, ARFGEF3, ARFIP2, ARFRP1, ARG1, ARHGAP12, ARHGAP5, ARHGAP9, ARHGEF16, ARL6IP5, ARMC10, ARMCX1, ARPC1B, ARRDC1, ASAH1, ASB15, ASB6, ASF1A, ASF1B, ASNS, ASPN, ASPSCR1, ATAD2, ATAD3A, ATG2B, ATL1, ATL3, ATP1B1, ATP2B4, ATP2C1, ATP5MK, ATP6V0A1, ATP6V0C, ATP6V1A, ATP6V1D, ATP6V1H, ATRX, ATXN3, AURKB, AZGP1, B3GAT3, B3GNT9, B4GALT3, BAG2, BAG3, BAIAP2L1, BANF1, BAZ1B, BCCIP, BCHE, BCL2, BCLAF1, BID, BIN2, BIN3, BLOC1S5, BLVRB, BOK, BOLA2, BPGM, BRF1, BRI3BP, BST1, BTN3A2, BZW1, C11orf96, C12orf57, C17orf58, C1QC, C1QTNF7, C1R, C1orf52, C2CD2L, C2CD5, C3, C4B, C6, C8A, C8B, C8G, C9, CA1, CA3, CA5B, CAB39L, CACYBP, CALD1, CALHM2, CAMK1D, CAMK2G, CAMSAP3, CAND2, CAPN5, CAPNS1, CARS2, CASP2, CASP7, CASTOR2, CAV1, CAV2, CAVIN1, CAVIN2, CAVIN3, CBX5, CBX7, CBX8, CCDC137, CCDC25, CCDC43, CCDC51, CCDC86, CCN5, CCNB2, CCT6A, CCT7, CD109, CD151, CD163, CD248, CD320, CD34, CD3D, CD40, CD44, CD48, CD68, CD81, CD84, CDC42BPB, CDC42BPG, CDC42EP1, CDC42EP2, CDC42EP4, CDC50A, CDCA5, CDH11, CDH13, CDH5, CDK1, CDKN1B, CDKN2A, CELF1, CEMIP2, CENPB, CEP97, CES1, CFD, CGAS, CHAF1A, CHAF1B, CHCHD1, CHD2, CHD8, CHERP, CHID1, CHMP4A, CHMP4B, CHRAC1, CHTF18, CHTF8, CIAO1, CISD1, CKAP2, CKMT1A, CLDN3, CLIC2, CLIC4, CLN5, CLNS1A, CLP1, CLPTM1, CLPTM1L, CLU, CLUH, CMC2, CNIH1, CNNM3, CNOT12, CNOT6L, CNRIP1, COA7, COL12A1, COL1A2, COL21A1, COL4A6, COL5A3, COL6A1, COL8A1, COMMD1, COMMD7, COMT, COPG2, COQ9, CORO1A, COX4I1, COX6C, COX7A1, COX7C, CP, CPA3, CPB2, CPN2, CRELD1, CRIPT, CRK, CRLF3, CRMP1, CROCC, CRTC1, CRTC3, CRYAB, CRYL1, CSDC2, CSNK1D, CSRP1, CSTF2, CSTF2T, CSTF3, CTDP1, CTF1, CTHRC1, CTPS1, CTSB, CTSC, CTSS, CXCL12, CYB5R2, CYB5R4, CYCS, CYP1B1, CYP20A1, CYP2U1, CYP51A1, CYRIB, CZIB, DAG1, DAP3, DAXX, DCAF11, DCAF16, DCK, DCN, DCTPP1, DDAH2, DDX20, DDX21, DDX27, DDX49, DDX5, DDX56, DEK, DENND11, DES, DFFB, DHPS, DHRS2, DHX9, DIP2A, DLG3, DMD, DMXL1, DNAAF10, DNAJA4, DNAJB2, DNAJC12, DNAJC21, DNAJC3, DNAJC5, DNAJC7, DNASE2, DNLZ, DNMT1, DNMT3A, DNPEP, DOCK2, DOCK8, DOK2, DOLK, DOP1B, DPH5, DPP3, DPP9, DPT, DPY30, DSC1, DSC2, DTX3, DTYMK, DUS3L, DYNC2I2, EBP, ECHDC2, ECM2, ECSIT, EED, EFHD1, EGFR, EHD2, EHD3, EIF2A, EIF2B3, EIF2B5, EIF2D, EIF2S1, EIF3J, EIF4B, EIF4E3, EIF4EBP1, EIF5A, ELN, ELP2, ELP5, EMC1, EMC8, EMC9, EMILIN1, EMILIN3, EML4, EMP3, ENDOD1, ENPEP, ENPP1, EPB41L2, EPCAM, EPDR1, EPHB4, EPM2A, EPM2AIP1, EPPK1, ERAL1, ERGIC1, ERLIN1, ERO1B, ESAM, ESRP1, EVA1B, EXOSC5, EXOSC8, F10, F2, FABP3, FADS2, FAM114A2, FAM162B, FAM177A1, FAM20B, FAM234A, FAM241B, FAM50A, FAM91A1, FARS2, FASN, FASTKD4, FBLN5, FBLN7, FBXL18, FBXO17, FCGR1A, FCGRT, FDX2, FEN1, FERMT2, FETUB, FGF2, FHL1, FIBP, FIS1, FKBP7, FLG2, FLNA, FLNC, FLVCR1, FMC1, FMOD, FN3KRP, FNBP1L, FOXRED1, FTL, FUCA2, FUT8, FXR2, FXYD3, FYCO1, FZD7, GAA, GAL3ST4, GALNT7, GALT, GATAD2A, GBF1, GCFC2, GCH1, GDAP1, GDE1, GEMIN4, GEMIN6, GGA2, GGCT, GGCX, GGH, GINS1, GINS2, GINS4, GK, GLIPR2, GLRX3, GLS, GMEB2, GMFB, GMPS, GNA13, GNAO1, GNAQ, GNG12, GNG2, GNG7, GNPDA2, GOLM1, GON7, GOSR1, GOT1, GPKOW, GPRIN1, GPX3, GPX7, GRB7, GRIPAP1, GRSF1, GSDME, GSE1, GSKIP, GSPT1, GSTM1, GSTM2, GSTM3, GSTM5, GSTT1, GTPBP6, GYS1, H1-0, H2AC21, HAAO, HACD4, HAPLN3, HAT1, HAX1, HBA1, HBD, HBG1, HERC1, HEXA, HIBADH, HID1, HIGD2A, HIP1R, HIRA, HIRIP3, HLA-DQB1, HMBS, HMCN2, HMGB3, HPRT1, HPS4, HPSE, HPX, HRC, HRG, HS2ST1, HSCB, HSD17B4, HSP90AA1, HSPA12A, HSPA14, HSPA8, HSPB1, HSPB2, HSPB6, HSPB7, HSPD1, HSPG2, HTATIP2, IAH1, ICMT, IDI1, IFI16, IFI30, IGFALS, IGHMBP2, IKBKB, IL4I1, ILK, IMP4, IMPACT, INPP5J, INTS1, INTS10, INTS2, INTS9, IPO7, IRAK1, IRGQ, ISCA1, ISOC1, ITGAV, ITGAX, ITIH4, ITIH5, ITPKB, IVNS1ABP, IWS1, JAM2, JMJD6, JPH2, JPT1, JPT2, JUP, KALRN, KANK2, KATNA1, KBTBD2, KCNAB2, KCTD1, KDM3B, KDSR, KEAP1, KIAA0319L, KIAA0930, KIAA2013, KIF2C, KIFBP, KLC2, KLC4, KLF13, KLHDC4, KLK10, KNG1, KPNA2, KPRP, KPTN, KRR1, KRT1, KRT77, KRT80, KRT9, L3HYPDH, LAD1, LAGE3, LAMA3, LAMA5, LAMB2, LARP1, LARP4B, LBP, LDHA, LEFTY1, LEFTY2, LEMD2, LENG1, LEO1, LETMD1, LGALS1, LGALS3, LGI4, LIG1, LILRA1, LILRB2, LIMD2, LIMK2, LIMS1, LIN7A, LIPA, LLGL1, LMNA, LMNB1, LMNB2, LMO7, LPP, LRG1, LRP1, LRP1B, LRRC4B, LRRN4CL, LRWD1, LSAMP, LSM12, LSR, LUM, LYPLA1, LYSMD1, LYSMD2, MACROD2, MAD1L1, MAD2L1, MADD, MAGED4, MAIP1, MAMDC2, MAML1, MAN1B1, MAOA, MAOB, MAP2, MAP2K1, MAP2K6, MAP3K20, MAPK13, MAPT, MARK3, MATN2, MCAT, MCL1, MCM2, MCM3, MCM4, MCM5, MCM6, MCM7, ME2, MECP2, MED20, MED25, MEIS1, MEPCE, METTL1, MFAP4, MFGE8, MGAT2, MGAT5, MGME1, MGMT, MGP, MICAL2, MIF, MINPP1, MKLN1, MORF4L1, MPV17, MPZ, MRGPRF, MRPL1, MRPL10, MRPL12, MRPL21, MRPL22, MRPL24, MRPL34, MRPL38, MRPS10, MRPS18A, MRPS2, MRPS24, MRPS26, MRPS28, MRPS31, MRPS6, MRRF, MRTO4, MSH2, MSH3, MSI1, MTFMT, MTFP1, MTG1, MTHFD1, MTHFD2, MTHFSD, MTIF3, MTPN, MXRA7, MYADM, MYCBP, MYDGF, MYEF2, MYH11, MYL3, MYLK, MYO1C, NAA10, NAA30, NAA40, NABP2, NAGA, NAMPT, NASP, NBEA, NCALD, NCAM2, NCAPD3, NCAPG2, NCAPH2, NCBP1, NCBP3, NCSTN, NDC1, NDP, NDRG2, NDUFA3, NDUFB3, NDUFS4, NECTIN1, NEDD4, NEGR1, NEO1, NES, NEU1, NEXN, NFATC2IP, NFIC, NFIX, NID1, NID2, NIFK, NIP7, NLN, NMT2, NNMT, NOL3, NOSIP, NPC2, NPNT, NPY, NQO2, NR2F2, NRCAM, NRIP2, NSUN5, NT5C3A, NT5DC1, NT5DC2, NUDC, NUDCD1, NUDT1, NUDT19, NUFIP2, NUP210, NUP50, OCIAD2, OCRL, OGN, OLFML1, OLFML3, ORM1, OS9, OSBPL2, OSBPL3, OSTM1, OXA1L, P4HTM, PABPC4L, PACC1, PACSIN3, PAFAH1B2, PAFAH1B3, PAK4, PALM, PANK2, PAPLN, PARP14, PARVA, PBLD, PBXIP1, PCK2, PCLAF, PCNA, PDCD2, PDCL, PDE4DIP, PDK2, PDLIM3, PDLIM7, PDPR, PDXP, PEA15, PEBP1, PEG10, PEPD, PES1, PEX10, PEX19, PEX5, PFKL, PFN1, PGAM5, PGLYRP2, PGM5, PGR, PGS1, PHACTR4, PHC2, PHF14, PHLDB1, PHYHD1, PI15, PI4KA, PI4KB, PICALM, PICK1, PIGX, PIN4, PIP5K1A, PKM, PKMYT1, PKP4, PLAT, PLBD2, PLCD1, PLEKHA6, PLIN4, PLP2, PLPP3, PLSCR3, PLSCR4, PLTP, PNP, PNPT1, PODN, POGZ, POLD1, POLD3, POLE3, POLR2H, POLR3D, POMGNT2, POMT2, PON1, POP1, POP4, POU2F1, PPAT, PPHLN1, PPIF, PPM1G, PPP1CA, PPP1R10, PPP1R12B, PPP1R12C, PPP1R14A, PPP1R14B, PPP2R5B, PPP3R1, PPP4R2, PRDX6, PRELP, PREX1, PRF1, PRIM2, PRKAR2B, PRKCA, PRKG1, PRNP, PROC, PRR36, PRRC2C, PRRX1, PSAT1, PSMB7, PSMB9, PSME4, PSPH, PSRC1, PTCD3, PTER, PTN, PTPN2, PTPN9, PTPRA, PTPRU, PTRHD1, PTS, PTTG1IP, PUM1, PURA, PUS7, PXDC1, PYCR2, PYGL, QPRT, QTRT2, RAB11FIP5, RAB25, RAB31, RAB34, RAB6D, RAB8B, RABEP2, RABGEF1, RABGGTB, RAD1, RAD21, RALGAPB, RALY, RAN, RANBP9, RANGAP1, RARRES2, RASIP1, RASSF6, RBBP4, RBBP7, RBM15, RBM27, RBM47, RBM5, RBM6, RBM7, RBMS3, RBP4, RBPMS, RBPMS2, RCC1, RCC2, RCOR1, RCOR3, REEP4, REPIN1, RER1, RERG, RFC1, RFC3, RFC5, RFNG, RFX3, RGN, RIF1, RILPL1, RILPL2, RIOK2, RIOX1, RIPK1, RMDN1, RMND1, RNASEH2A, RNASEH2B, RNF170, RNF181, RNPS1, ROCK2, RPL10, RPL31, RPP38, RPS10, RPS19BP1, RPS26, RRAS, RRAS2, RRM1, RRM2, RRP9, RSU1, RTF2, RTN4IP1, RXRA, S100B, SAA1, SAAL1, SACK1F, SAP30BP, SATB1, SBNO1, SCAF4, SCAMP1, SCAMP2, SCARA5, SCD5, SCFD2, SCGB1D2, SCO2, SCPEP1, SCRN1, SCRN2, SCYL1, SDF2L1, SEC22A, SEC23B, SEC61B, SELENBP1, SELENOM, SELENON, SEMA3B, SEMA3G, SENP3, SEPTIN7, SERPINA10, SERPINA3, SERPINA4, SERPINA5, SERPINA6, SERPINA7, SERPIND1, SERPINF2, SERPING1, SFRP1, SFXN4, SGCB, SGCD, SGCE, SGPL1, SH3BGRL, SH3BP4, SHANK3, SHFL, SHISA4, SHMT2, SIGLEC7, SIL1, SIRT3, SLC25A10, SLC25A15, SLC25A20, SLC25A28, SLC25A29, SLC25A40, SLC25A5, SLC27A1, SLC35E1, SLC35H1, SLC38A10, SLC39A11, SLC3A2, SLC41A3, SLC49A4, SLC75A1, SLC9A1, SLFN5, SLIRP, SLX9, SMARCA1, SMARCA5, SMARCC1, SMARCD1, SMC2, SMC4, SMTN, SMUG1, SNAP25, SNCA, SNCG, SNF8, SNTB2, SNX21, SNX33, SNX8, SOD1, SOD3, SORBS1, SORBS2, SORBS3, SORT1, SP100, SPARCL1, SPAST, SPATA20, SPCS1, SPG21, SPINDOC, SPON1, SPP2, SPPL2A, SPTBN1, SRA1, SRBD1, SRPK1, SRPX, SRPX2, SRSF2, SSH3, ST14, STAMBP, STAT1, STAT5A, STAT5B, STAT6, STEAP4, STIM1, STK10, STK38, STK38L, STK39, STOM, STON2, STRN4, STXBP3, STXBP5, SULT1A3, SUMF1, SUMO3, SUN1, SUN2, SURF2, SVIL, SYK, SYN2, SYNM, SYNPO2, SYP, SYS1, SYTL4, TAB1, TAF10, TAF4, TAF6L, TAGLN, TAP1, TAPBP, TARS1, TBC1D15, TBC1D17, TBC1D22A, TBCC, TBL1X, TBPL1, TBXAS1, TELO2, TEX264, TFB2M, TFG, TFPT, TGFB1I1, TGFBR3, TGM2, TH, THEMIS2, THOP1, THSD7A, TIMCC, TIMM21, TIMM23, TIMP3, TINAGL1, TIPIN, TK1, TLE3, TLN1, TLN2, TM7SF2, TMCO1, TMEM109, TMEM160, TMEM165, TMEM167A, TMEM186, TMEM223, TMEM231, TMEM33, TMEM43, TMEM94, TMOD1, TMSB4X, TNFSF12, TNFSF13, TNS1, TOM1L1, TOMM34, TOMM6, TOP2A, TOR2A, TOX4, TP53I11, TP53I3, TPD52, TPGS1, TPM3, TPMT, TPRG1L, TPSB2, TRAF1, TRAP1, TRAPPC8, TREX1, TRIM22, TRIP10, TRIP13, TRIR, TRMT10C, TSC22D4, TSEN54, TSFM, TSPAN13, TSR1, TTC38, TTC5, TTF2, TTI1, TTPAL, TTR, TUBGCP5, TWF1, TXLNG, TXNDC16, TYMP, UBE2Q1, UBE2S, UBE4B, UBTD1, UHRF1, ULK3, UPF3B, UPP1, USF1, USP11, USP16, UTP4, VAMP3, VASN, VCL, VCPIP1, VDAC1, VIM, VPS36, VPS53, VRK1, VRK3, VTA1, VTN, WASHC4, WDHD1, WDR74, WDR76, WFS1, WIPF2, XPO5, XRN2, YAF2, YBX1, YIF1B, YIPF3, YLPM1, YME1L1, YTHDF1, YTHDF2, ZBTB20, ZC3H11A, ZC3H13, ZCCHC12, ZFAND6, ZFPL1, ZFYVE21, ZG16B, ZGPAT, ZMYM2, ZNF207, ZNF24, ZNF346, ZNF428, ZNF574, ZNF593, ZNF706, ZNF768, ZNF787, ZNRF2

Column: 12014_2023_Article_9408.nxml--Genes
Caption: higher than other types of cervical cancer. As for the seven-stage IB (2 IB1, **4**)  DEPs associated with tumor recurrenceKRT6CSATB1KIF11RNF123TSC2BRF1FRYTWSG1TMSB4XGKAP1SLC25A28ELAVL2CAMLGNLRP2APOBEC3BFCHO2SVIPWDR34PRPF38BPPM1LBAG3C6orf47DVL2MAP1LC3B2;MAP1LC3BCYB5BPFKPTNFAIP8ATL1NAPAOTULINLSAR1AAGPAT3PPP2R5ECLTBSNAP29ZW10PRKACATRAPPC2;TRAPPC2BTACC2NAGAS100A11LAMTOR4GOSR1DNAJB2ALDH9A1GNSNCKIPSDUBXN4ETFRF1ATICCYGBSERPINA7NIT1NAT1LXNCTSVGIGYF1PROCRSETMARNMNAT1TUSC2BDH1D2HGDH
Genes (29): ASF1B, CD48, CDKN2A, CKMT1A, DDX49, DOP1B, ESRP1, FCGR1A, GOLM1, HAPLN3, HIP1R, ICMT, LIG1, NBEA, NSUN5, PARP14, PRR36, PSMB7, RBBP7, RBM5, RFC3, SMARCD1, STK39, TIPIN, TMEM160, TOP2A, TP53I11, ZMYM2, ZNF768

Column: 12014_2023_Article_9408.nxml--Gene_name
Genes (61): AGPAT3, ALDH9A1, APOBEC3B, ATIC, ATL1, BAG3, BDH1, BRF1, C6orf47, CAMLG, CLTB, CTSV, CYB5B, CYGB, D2HGDH, DNAJB2, DVL2, DYNC2I2, ELAVL2, ETFRF1, FCHO2, FRY, GIGYF1, GKAP1, GNS, GOSR1, KIF11, KRT6C, LAMTOR4, LXN, NAGA, NAPA, NAT1, NCKIPSD, NIT1, NLRP2, NMNAT1, OTULINL, PFKP, PPM1L, PPP2R5E, PRKACA, PROCR, PRPF38B, RNF123, S100A11, SAR1A, SATB1, SERPINA7, SETMAR, SLC25A28, SNAP29, SVIP, TACC2, TMSB4X, TNFAIP8, TSC2, TUSC2, TWSG1, UBXN4, ZW10
